Gene lists read by software from the paper's tables and supplementary files (Rummagene). Names were converted to human gene symbols, whatever the organism studied; row order is not kept.

Genes (10): C2 MT-ATP6 MT-ATP8 MT-ND1 MT-ND2 MT-ND3 MT-ND4 MT-ND4L MT-ND5 MT-ND6
Column: CTM2-12-e1055-s004.xlsx-S10_-_Heteroplasmy-Gene
Caption: Tables  Click here for additional data file

Paper: PMC9574491
